Paper: PMC13797312
Source: Rummagene, which extracts columns of genes from supplementary tables. Genes are given as human symbols even where the study used another organism, and not in the table's order.

Column: IID3-14-e70629-s004.xlsx-S4-Unnamed_1
Genes (90): TNF, CCL2, CXCR4, SELL, STAT3, IL6, KLF2, IL1B, EFNB2, CXCL10, ICAM1, CCL19, CX3CL1, PECAM1, CCL21, VCAM1, CXCL13, NFKB1, EGLN3, IL1R1, NRP1, JAM3, SELPLG, SOX17, NFKBIA, MMRN2, RELA, VEGFA, IL6ST, ISG15, KDR, RAMP2, IRF1, OAS1, NOS3, TNFRSF1A, CCL5, ITGB2, ITGA4, TIE1, ITGAL, EPAS1, ERG, CXCL8, VWF, CDH5, ETS1, JAM2, CXCL12, ANGPT2, HIF1A, NRP2, CD99, CD40, STAT1, SELE, ROBO4, TNFRSF1B, PGF, KLF4, SELP, IRF7, CLEC14A, JAG1, CFB, CXCL9, DLL4, ACKR1, IFIT1, SERPINE1, PTGS2, THBD, MADCAM1, CALCRL, TNFSF10, ADM, ENG, ANGPT1, EMCN, TEK, PLVAP, CLDN5, ANGPTL4, C3, NOS2, ESAM, CA9, CXCL11, CCR7, FLT1
